Gene lists read by software from the paper's tables and supplementary files (Rummagene). Names were converted to human gene symbols, whatever the organism studied; row order is not kept.

Genes (10): DUSP1 JUN KDR PBX3 RASSF8 RND3 TRIAP1 ZEB1 ZEB2 ZFPM2
Column: 12890_2023_2538_MOESM1_ESM.docx-6-Target_genes
Caption: 2 −ΔΔCT method. The sequences of the primers and probes are shown in Table **S1**  Supplementary materials: Table S1. Primer sequences for qRT- PCR. Table S2. The clinical characteristics of NM-NSCLC group and M-NSCLC group patients. Table S3. The expression levels of seven miRNAs are significantly upregulated in group CT versus M-NSCLC group and NM-NSCLC group versus M-NSCLC group. Table S4. ClueGO enrichment analysis of KEGG result for DEMs between NM-NSCLC group and M-NSCLC group. Table S5. ClueGO enrichment analysis of reactome result for DEMs between NM-NSCLC group and M-NSCLC group. Table S6. The miEAA results of DEMs between NM-NSCLC group and M-NSCLC group. Table S7. The reference of miRNA- 200c- 3p and miRNA- 4429 for predicted target genes’ functions and pathways in NSCLC progression and metastasis

Paper: PMC10347730
